Paper: PMC7552782
Source: Rummagene, which extracts columns of genes from supplementary tables. Genes are given as human symbols even where the study used another organism, and not in the table's order.

Column: animals-10-01682.nxml--Gene_Name
Caption: RPS18, RPL27A and RPL13 were increased by the fermented diet, but TUFM was decreased (**Table 7**)  Differentially expressed proteins related to muscle growth in pigsTUFMRPS18RPS16RPL27ARPL13FAUASPNLUMOGNPRELPFMODBGNDCNCOL6A1COL6A2COL6A3MYH7BMYH7TNNT1CSRP3
Genes (20): ASPN BGN COL6A1 COL6A2 COL6A3 CSRP3 DCN FAU FMOD LUM MYH7 MYH7B OGN PRELP RPL13 RPL27A RPS16 RPS18 TNNT1 TUFM
